Source: Rummagene, which extracts columns of genes from supplementary tables. Genes are given as human symbols even where the study used another organism, and not in the table's order.

Genes (20): ACTL6A ARID1A ARID1B ARID2 BCL11B BCL7A BCL7B BCL7C BRD7 BRD9 PBRM1 PHF10 SMARCA2 SMARCA4 SMARCB1 SMARCC1 SMARCC2 SMARCD2 SMARCE1 SS18
Column: CPR-53-e12791.nxml--Gene
Caption: play a widespread role in carcinogenesis. 5 The SWI/SNF complexes are macromolecular complexes comprising **1**  The proportion and types of SWI/SNF mutations in different hepatocellular carcinoma data setsARID1AARID2ARID1BSMARCA4BRD9SMARCA2PHF10PBRM1BRD7SMARCC2BCL11BSMARCD2SMARCE1SMARCB1ACTL6ABCL7BSMARCC1SMARCC3SS18BCL7ABCL7C

Paper: PMC7162795
